Gene lists read by software from the paper's tables and supplementary files (Rummagene). Names were converted to human gene symbols, whatever the organism studied; row order is not kept.

Genes (7): POLG, MTPAP, TFAM, TWNK, LRPPRC, POLG2, TYMP
Column: v1.xml-Table_1-Symbol

Genes (6): LARS2, RMND1, HARS2, TUFM, AARS2, PRORP
Column: v1.xml-Table_2-Symbol

Genes (5): MRPS7, ERAL1, MRPS22, MRPL50, MRPL49
Column: v1.xml-Table_3-Symbol

Paper: PMC13731744
